Paper: PMC6345028 (part 1 of 12)
Source: Rummagene, which extracts columns of genes from supplementary tables. Genes are given as human symbols even where the study used another organism, and not in the table's order.

Column: 13073_2019_615_MOESM3_ESM.xlsx-Lookup-Unnamed_0; 13073_2019_615_MOESM3_ESM.xlsx-Summary-Top_20_markers
Caption: as this was the first resolution to split the epithelial cluster (O9) into subpopulations [**3**]  Organoid nephron cluster markers. Organoid nephron cluster markers and associated GO terms. (XLSX 1089 kb)
Genes (5): IGFBP7, LYZ, CCN2, TCF21, LYPD1

Column: 13073_2019_615_MOESM3_ESM.xlsx-Summary-Pod
Genes (26): SDC2, DUSP23, NPHS2, MAFB, TPPP3, NTNG1, TCF21, SAMD11, GADD45A, S100A6, PODXL, MME, CLIC5, ARHGEF3, ST6GALNAC3, ENPEP, SBSPON, SOST, PTPRO, DDN, THSD7A, PALS1, ROBO2, VEGFA, WT1, CPXM1

Column: 13073_2019_615_MOESM3_ESM.xlsx-Summary-Early_prox_Nephron
Genes (25): DOC2B, CYP1B1, CAVIN2, NKAIN4, LAMC1, NPHS2, CLDN5, PTPRO, BMP7, BCAM, SLC16A1, MAFB, NPHS1, OLFM3, TESC, CCN2, TSPAN8, IL1R1, ITIH5, PAPPA, NRP2, TFF3, GPX3, HES4, SERINC5

Column: 13073_2019_615_MOESM3_ESM.xlsx-Summary-NP
Genes (21): HMGA2, SOX4, CRABP2, COL2A1, NREP, MEST, DAPL1, HMGB2, DLK1, LYPD1, NR2F1, MARCKSL1, SIX1, PHLDA1, CENPV, TMSB15A, RPS2, H4C3, HNRNPA1, IGF2, MDK

Column: 13073_2019_615_MOESM3_ESM.xlsx-Summary-Prox_precursor
Genes (23): TSPAN12, CDH6, PAX8, CLEC18A, LRRIQ1, CFAP126, MLLT1, GPC3, IFITM3, C1QTNF12, IGFBP7, ATP1B1, HNF1B, EMX2, ACAA2, FXYD2, C12orf75, CLU, MGST3, MPC2, PCP4, BCAS3, PCSK1N

Column: 13073_2019_615_MOESM3_ESM.xlsx-Summary-Dist_precursor
Genes (26): FCER1G, IDH2, GPX1, CD24, GNG11, TUBB2B, FTL, CLDN6, SRGN, TMEM52B, MAL, MPC2, LYZ, SPP1, S100A9, ATP1B1, APOE, C1QC, DEFB1, EPCAM, WFDC2, CLDN3, TYROBP, LGALS1, EMX2, ALDH1A1

Column: 13073_2019_615_MOESM3_ESM.xlsx-Summary-Unnamed_11
Genes (5): CD24, DAPL1, TPPP3, PCP4, GPX3

Column: 13073_2019_615_MOESM3_ESM.xlsx-Summary-Unnamed_12
Genes (5): MME, FTL, TSPAN8, CRABP2, EMX2

Column: 13073_2019_615_MOESM3_ESM.xlsx-Summary-Unnamed_13
Genes (5): PCSK1N, THSD7A, PAPPA, SPP1, DLK1

Column: 13073_2019_615_MOESM3_ESM.xlsx-Summary-Unnamed_14
Genes (5): S100A6, CLU, H4C3, ITIH5, LGALS1

Column: 13073_2019_615_MOESM3_ESM.xlsx-Summary-Unnamed_15
Genes (5): CFAP126, SRGN, PALS1, MDK, SLC16A1

Column: 13073_2019_615_MOESM3_ESM.xlsx-Summary-Unnamed_16
Genes (5): IGF2, NRP2, S100A9, SBSPON, IFITM3

Column: 13073_2019_615_MOESM3_ESM.xlsx-Summary-Unnamed_17
Genes (5): SAMD11, HES4, MGST3, NR2F1, TYROBP

Column: 13073_2019_615_MOESM3_ESM.xlsx-Summary-Unnamed_18
Genes (5): PHLDA1, CPXM1, TMEM52B, IL1R1, BCAS3

Column: 13073_2019_615_MOESM3_ESM.xlsx-Summary-Unnamed_19
Genes (5): GADD45A, TUBB2B, TESC, FXYD2, MARCKSL1

Column: 13073_2019_615_MOESM3_ESM.xlsx-Summary-Unnamed_20
Genes (5): NTNG1, TSPAN12, WFDC2, SERINC5, COL2A1

Column: 13073_2019_615_MOESM3_ESM.xlsx-Summary-Unnamed_21
Genes (5): C12orf75, HMGA2, CAVIN2, GPX1, ST6GALNAC3

Column: 13073_2019_615_MOESM3_ESM.xlsx-Summary-Unnamed_22
Genes (5): FCER1G, LAMC1, DDN, SOX4, C1QTNF12

Column: 13073_2019_615_MOESM3_ESM.xlsx-Summary-Unnamed_23
Genes (5): GNG11, PODXL, CENPV, CYP1B1, ACAA2

Column: 13073_2019_615_MOESM3_ESM.xlsx-Summary-Unnamed_25
Genes (5): ATP1B1, DUSP23, BMP7, NREP, C1QC

Column: 13073_2019_615_MOESM3_ESM.xlsx-Summary-Unnamed_26
Genes (5): APOE, SOST, RPS2, TFF3, LRRIQ1

Column: 13073_2019_615_MOESM3_ESM.xlsx-Summary-Unnamed_28
Genes (5): HNRNPA1, ARHGEF3, CLDN6, DOC2B, GPC3

Column: 13073_2019_615_MOESM3_ESM.xlsx-Summary-Unnamed_29
Genes (5): EMX2, TMSB15A, CLIC5, BCAM, MLLT1

Column: 13073_2019_615_MOESM8_ESM.xlsx-Cluster_0-Gene
Caption: and organoid nephron cell types (Table 2, Fig. 3e, f, Additional files 7 and **8**)  Differential expression analysis for combined nephron clusters. Results from differential expression testing between organoid and hFK cells within each combined nephron cluster after removal of the sample-enriched signature. (XLSX 2040 kb)
Genes (1664): SF3A2, GSPT1, RGL2, AP2A1, MRPS7, FAM3C, CTDSP1, C11orf71, RNF135, KCTD1, GADD45A, PDGFC, LZTS2, SEPTIN1, OXCT1, BMP4, ZNF558, MYL6, STT3B, TBCA, ORC6, SH2D4A, G3BP1, ACAP1, SOX12, ITGA8, INO80E, DYNLT2B, ZNF439, DOK1, SUCO, MRPS6, MAPK1, TOMM22, NPHS1, MRPS18C, HSPA12A, GNAI2, RPL7L1, IGF2BP2, METTL8, P3H2, SEC63, VAPA, HAX1, VAMP8, TMEM14B, MKI67, FBXO17, SLC35H1, PTGES2, NRBP2, KLHL14, FANCL, CLTA, COPS9, COL4A2, PARP3, GOLIM4, SRGAP2B, TSPAN5, RPS20, PURA, CD9, HEY1, RAB21, DOK5, FBH1, TMEM14A, UBE2C, VAMP2, FSIP2, ARHGEF12, DMAC2, TULP4, NSA2, SMIM30, DNAJC15, CBX1, FKBP4, TMEM134, RNF180, SERPINI1, MYCBP2, H1-2, KIF15, SLC48A1, PIAS2, DEAF1, NMRK1, SPTAN1, IFNAR1, RPS12, CXXC5, TMEM150C, VAMP5, PDCD2, PGD, SLC25A39, YIPF3, ST6GALNAC6, MAN1A2, WASHC1, SEM1, PSMA5, SERPING1, UBE2D2, CUEDC2, BOLA1, SYNGR2, DPPA4, ST6GALNAC2, APLP1, LTBP1, SIGMAR1, PDE5A, ATP6V1G1, MLLT6, GZF1, NIT1, ABRACL, FAT1, TMED9, RRM2, PLAG1, PTMA, TRIQK, NDUFB7, ANAPC16, TMEM9B, TBC1D17, PLXNB2, WSB1, RRAS2, LSM2, HNRNPH1, MT-ATP6, UFSP2, SLC38A1, TJP1, MYL3, TMEM167A, RPL36AL, AGPAT2, DOC2B, UBE2I, PPP3CB, STK25, PCDH7, SEPHS2, CADM1, TOM1L2, NME3, ATXN1, ENO1, DBF4, RSF1, EMC2, STK16, ABHD17A, EFS, SUMF2, FOXC2, WDR3, MESD, SRSF10, SCAND1, ARL5A, NDUFS5, HNRNPH3, GRSF1, NDUFB11, AP2B1, TMEM100, H2AC25, MICOS10, FH, FGF1, TMEM129, NUMA1, IKBIP, SKA1, CDK16, POLR2H, UBE2R2, ADIPOR1, LYAR, PTPRQ, RPS16, ARHGAP29, PARK7, POLR2E, ARID3A, RHEB, DDA1, STMN3, KIAA1958, DDR1, CDC25B, BIN1, TERF2IP, PSMA2, TEX264, GNG5, GPX1, PLPP3, ATP5F1A, CCNB1, NRIP1, KTN1, NR2F1, KRCC1, ZNF524, KNOP1, TSPAN14, MGST1, ANTKMT, MSI2, CCDC85C, ZNRD2, TCEAL2, TMEM70, RPS27A, DMAC1, RBM23, FSCN1, SYTL4, PPP4R3B, CENPX, CLDN5, TUSC2, ARL2BP, DNPEP, TCEAL8, RAB11B, WWC2, SRSF3, ZNRF3, TXNDC12, RNF11, LYPD1, FUNDC2, CHCHD5, ITGB1, HEBP2, HSF1, CFAP45, RINT1, COL1A1, C1D, GNB2, CLK3, MRPL33, HOXA6, CA10, PTH1R, MTA3, SOCS2, GPS1, PLEC, NPC2, SLC67A1, PIN1, RNF126, HNRNPUL2, GYPC, AP3S1, MED15, HMGN3, CCNA2, TUSC1, TUBA1B, SELENOM, B3GAT3, NHERF1, COX14, ZNHIT6, SKIL, CLSPN, NDUFB5, NFE2L1, ZNF611, DCTN5, CDC14A, SETX, SPOCK2, THOC2, GGT7, ZNF467, GLB1, PARD3B, IGF2, GNPTG, PIH1D2, ITPA, SDCBP, SEPTIN10, ANP32E, CUTA, PSMD9, TMEM208, MYL9, FKBP8, NTF4, AHDC1, TMEM33, MED4, AGTRAP, DBNL, MORF4L1, NUCKS1, NARS1, CNTN4, TMED3, CENPU, ATN1, PKD1, PIGBOS1, LCMT2, ADPGK, EID2B, RPS19BP1, CD2AP, TRAF4, HNRNPLL, MAGI2, THAP8, POLR2K, DPYSL4, CPD, RPA3, TRPT1, XKR4, IMP3, MPC2, ZNF83, SPATC1L, UBXN2A, GLS, DENND10, CEBPZ, ACOT8, ANAPC11, MDK, RPS6, SLC15A1, SVIP, WT1, SMCHD1, CENPL, CDC42EP1, ANKRD12, NLRP1, VCAN, SSNA1, FEZ2, PPM1A, SERBP1, NSMCE4A, UBE2T, TMEM245, MME, SLBP, SLC8A1, ARF6, MFSD11, SLC2A3, COPS7A, HIPK2, BNIP2, TMEM179B, MT-ND5, CITED2, UBL3, ETS1, AUP1, LGALS1, CLOCK, TWF1, MTX2, RAB3IL1, CKAP4, ELF2, RPL13, NUTF2, SLC35A1, NFE2L2, NIPSNAP1, TUFM, PRDX5, RPS18, PABPN1, SSBP4, CLIP3, PHLDB1, SCAMP4, TCF19, ADNP, SSR2, PDIA4, NUSAP1, MARCHF6, NAB1, MAD2L1, CALCOCO1, GSTK1, PRMT5, CCNC, ANKRD40, RPS23, GOLGB1, HINT1, TXN2, RNF5, SH3BP5, NBAS, ATP6V0D1, PLEKHA1, PIK3C3, PSME3IP1, NIPBL, XRCC6, CHD7, SESN2, NRSN2, PPP1R9A, SHISA2, DAB2, RAB3B, ERI3, SNCA, CREBRF, RPL6, CX3CL1, ATP6V0B, ARMC10, HNRNPM, IFI6, WDR11, ZDHHC4, NCBP2AS2, SDR39U1, RALBP1, OBSL1, MT-ND2, MRPS31, CBX6, PYCR2, PLD2, GPC2, WDR43, EYA4, YWHAQ, ZBTB38, DNAJC3, TMEM50A, TMEM222, MRPL45, IGFBP2, B9D1, CAPN2, KDM3B, PTPN18, ETHE1, SMPD1, LSM10, GGH, YDJC, MPST, CD37, PSENEN, RND3, TET3, ZFAND3, PAIP2, RBMS1, TST, AAMDC, CCR10, HADHB, SF3B6, NACA, GPR162, CWC15, NT5C3B, DEK, SNX27, PPIL1, CNTLN, RUVBL1, TRIM54, PKM, S100A4, TSPO, ZBTB7C, PDE1A, VTI1B, NDRG2, POP7, CORO2B, A1BG, MEX3A, SDC2, SCNM1, SLC25A6, SYNCRIP, TMEM18, SRCAP, COL4A5, TRMT112, CRYAB, CHTF8, SFXN2, TUBA1A, ZNF77, PDHX, BLOC1S1, BNIP3, CISD2, DDAH2, ST6GAL1, PANK3, BGN, RPL23, LYSET, NAA38, ATP1A1, ACTN4, FRMD1, HOXC10, LAGE3, GRINA, CD81, ARL6IP4, ALKBH8, EMC6, PFDN5, WFDC2, PWP2, PPP1R18, AMT, ST6GALNAC3, CAPNS1, FTH1, SBSPON, C19orf25, ZDHHC6, PSME2, POLR2B, SLC35A4, HTRA1, LRRFIP1, EVA1B, THRAP3, SUMF1, ZNF277, KCNH2, VPS4A, HDGFL3, H2AZ2, CXADR, MAPK3, CLU, TCEAL3, MYH9, C6orf62, REX1BD, MTR, CTBP1, LANCL1, NRXN3, RABEPK, HTR2B, RNF26, TMEM60, MUL1, UFC1, ZFTRAF1, DNPH1, MTERF4, MAP2K4, MAPRE1, SRSF8, HOXB6, CMTM6, NLK, COXFA4, PPA1, MED19, THTPA, MIF4GD, TPP1, BSG, CPSF6, TXNDC17, CCM2, CHAF1B, GAS1, SMIM12, GADD45GIP1, RAB5C, ATXN2, ABT1, RBPMS, FXYD6, RFC1, RRAS, C1orf122, BMERB1, TMEM150A, TIMM13, ANXA2, AP2S1, TRAM2, CCDC30, CDV3, PNMA1, COPG1, NTNG1, NDUFB4, WDR6, ATP6V1C1, DENND4B, ILKAP, SMAD6, TRIR, MPLKIP, HIBADH, DCTD, VEZF1, DNMBP, TGFBR3, ELMOD3, FKBP2, CPXM1, CIB1, PARL, SRGAP2C, PCDHB7, LAMA4, SCARB2, EBAG9, ZNF703, TPX2, DNAJC1, DST, CREBBP, ZFX, CRABP2, SCYL1, SNAP29, WDR26, PTRH1, PTPRO, TPGS1, LRFN4, RCOR3, NDUFS8, RPS4X, PIGP, TRIM13, LBH, SLC6A6, RASSF7, CYB5D2, CLSTN1, LAMTOR1, CCDC86, MAN1A1, FRMD3, RORA, LEFTY1, SIVA1, TYRO3, NSL1, PPP1R15B, BCAM, ECH1, KIAA1143, GPSM3, SPPL2A, GPX7, SURF1, ATRX, TERF2, HSBP1, MPC1, GTSE1, RPL11, METTL26, PRRC2A, FYN, CNPY2, ADO, CST3, NAPEPLD, MICOS13, CITED1, BAG6, TMEM256, EPCAM, EIF3L, DACH1, SLC39A1, TSEN15, PPP4R2, SMOC2, GABPB1, TUBB2B, GPX4, REEP5, MAZ, LYRM9, EIF3A, GNPTAB, MOXD1, CCZ1, HCFC1R1, PGM2L1, VRK1, ARF3, RNF145, SLC38A10, MMP23B, WTAP, NFKBIL1, TMSB15A, MAT2A, RNH1, CCDC124, AMFR, RETREG2, NDUFA2, SLC20A2, RPLP2, CCDC12, MTLN, CDIPT, NBEAL1, ASAH1, SIRAL2, ITGB1BP1, UBE3D, TUBB, ZDHHC12, ZNF669, APOO, AIP, NABP2, CYTH2, ERV3-1, SMIM19, PPP2CB, TIAL1, TNFRSF1A, IMPDH2, S100A6, YIF1A, AMOT, FBXW5, FOXN2, RPL26L1, FAM50A, MCUB, DCTN1, ARHGAP5, OSTF1, CD99, ZFP36L2, TMPO, PKIB, JTB, SRI, MAPKAPK5, KHDC4, TRIM56, RMND5A, SEC11C, GNS, SMTNL2, SIPA1L1, CHMP4B, SCG5, DUSP6, PLA2R1, HSBP1L1, LRP10, FAAP20, LMX1B, PALLD, FAM168B, AP1S1, ORMDL1, PEDS1, MXD4, UBE2H, FIGN, SQSTM1, P3H3, SS18L2, CCDC50, IFI16, COL13A1, TWF2, CCDC106, TSPAN8, HADHA, INTS3, OAZ1, SDHC, ESYT1, TBL1XR1, SERPINB9, DYNC1H1, MRPL36, PDLIM7, AIF1L, WFIKKN1, FAM177A1, PTPRA, SEMA3B, LDOC1, TSR3, NECTIN1, CAST, RPL10, CCND2, PEMT, UBL7, KAT2A, SHC4, PAQR7, AK1, PAN3, MRPL51, FOXD1, SLC9D1, TTC33, GAS6, BOD1L1, C1QTNF7, XRCC4, CCT3, COX17, BCL7B, LBHD1, BAG1, KHSRP, ABCA1, ETV5, BRI3, SRSF4, PLEKHB2, ARHGEF40, CAPZA2, DSTN, CTTNBP2, TTC32, RAMAC, POLR3GL, CDC50A, TATDN3, PCBP1, PALS1, AHR, ZRANB1, COA3, NIPSNAP2, MLF2, PAWR, RPL7A, CTSA, LTBP4, MRPL34, TMCO1, HAS2, RPUSD3, BLOC1S2, DEMA1, HNRNPL, CA11, TRUB2, BTF3L4, LGALS8, CBX3, BNC2, STAT6, TRIM28, SIL1, SOX4, DCBLD2, NCOR2, YIPF2, ZHX1, UQCC6, RNASEH2B, ACTB, RWDD2A, DUSP9, WIPI2, UBE2L3, RPL5, RACK1, RBCK1, SVBP, DGUOK, FRAS1, PRUNE2, HAGH, NDUFB10, EEF1B2, ITM2B, PLK4, FBXO7, PDLIM5, NECAP2, BLOC1S4, RAB5B, SRGAP2, TRIB2, ANGPT2, KLRB1, CNOT7, TAGLN2, CIRBP, HNRNPA3, TUBB2A, EI24, USF2, ELAVL4, BEX4, RAB5IF, AOPEP, NDUFB2, ATPAF1, MT-CYB, FBN1, POLR2F, CHP1, HSD17B8, FARP1, RNF10, C19orf53, IGF2BP3, NDUFA7, HDLBP, MORN2, IFRD2, BAX, HINT2, KIF20B, SPATA7, SRP72, RPSA, PNISR, TCEAL7, ATP5IF1, RPS13, CAPN7, HAPSTR1, EFNB1, MYEF2, OSER1, MRGPRF, SF3A1, PITHD1, SHARPIN, RAB28, COX7B, NHERF2, UQCC3, HIKESHI, ACTR1B, AFF3, CDCA4, TINF2, U2AF1L4, ASS1, SMIM1, AAMP, AMOTL1, AQP7, VEGFA, GDF11, MMP14, MTFR1L, VKORC1, PEX10, TMEM132A, VSIG8, TMBIM4, GPX3, C1QA, LARP1, SDC4, KRT19, MYL5, DHFR2, YPEL5, ABHD14B, EMC8, RETREG1, CENPH, AKT2, LDHB, RPL8, EIF6, CDH7, DHRS1, RCC1, UBE2Q2, WNK1, ATXN3, DGCR6L, PIBF1, ALG5, MT-ND4, SNAPC5, HNRNPR, MZT2A, ATP6V1E1, PPP1CB, RTCB, XRCC5, POLDIP2, MTRES1, NTAN1, KLHL42, DCXR, ITIH5, STON2, KGD4, PAXX, LIMS1, LAPTM4B, HSPA13, SAMD11, JAK1, NEK7, LITAF, NDUFS7, GET1, NAPA, MMP24OS, MID1IP1, CNBD2, FAM133B, DNAJC19, FIS1, STMN1, USP47, ETV1, DYNC2H1, PTOV1, PPCS, FKBP9, ENPEP, CRACR2B, GPR137, NDUFAF3, SMAD9, NAE1, MIDN, FGFR4, WDR54, RASSF10, PAK1, SPINT2, GAR1, VIM, TNS2, NDUFS2, GRHPR, PFDN6, YY1, PDXDC1, SYNPO, CREB3, RSPH3, SNAPC2, PGLS, KLHDC2, SLC33A2, SSRP1, LAMB1, AGPAT4, SLTM, SPARCL1, TDP1, GSTT2B, ALG13, CYB5R4, NTM, TMEM203, HNRNPD, RIPOR1, WRN, SLC25A26, SERTAD3, EDNRB, CISH, KNTC1, GLUD1, ERF, GDE1, TM9SF3, TEX15, HRC, CDH2, NSUN5, COL6A2, PERP, TMEM243, CAVIN1, S100A13, CHCHD1, KIAA1586, CCN2, PTPN2, NOTCH1, UBXN1, TMUB1, PUDP, PCBD1, MDH2, DAP, C1orf35, ATOX1, PRDX6, CCDC85B, COQ10B, GCC2, IGSF3, AXL, ATP6V1F, CARS1, IMPACT, TIFA, LPAR2, ACTG1, RNF115, MIEN1, UBAP2, DCAF8, TMEM37, POLR2I, CDK9, RAB18, XTBD1, SELENOP, ILDR2, MRPS33, YBX3, ACTA2, TRAM1, FKBP1A, MCC, HDAC3, ARPC1B, CDCA5, CTTN, KDELR2, BEX1, CCNDBP1, NBPF14, LAMTOR4, ANKLE2, NDUFB3, WBP2, LETM1, RPS14, EIF3K, CHRAC1, MT1E, PLCG2, EYA1, MRPL48, SEC61B, SPATS2L, HELLS, MGAT5, GOLGA4, C18orf32, PXMP2, DPP8, RANBP3, IMPDH1, NDUFS6, M6PR, EPHX1, ANXA6, PTPRM, TSC22D4, TMEM38B, F2R, PIP4P1, DPM3, DYNLT3, TRAPPC3, AKIRIN1, SNRNP27, ADD3, MFGE8, TRIP6, ALKBH5, MAGI3, MIB2, RPS8, MRS2, PRKDC, EID1, ID1, SHKBP1, PLXND1, ZNF41, PHYHIP, ZNF343, LBR, HNRNPC, TMEM141, MRPL55, MTDH, BCL7C, OSTM1, PHPT1, MCTS1, ANXA1, NUPR1, TM2D1, THOC7, NPR1, TRAPPC2L, CPEB4, MIB1, ADRM1, RRBP1, TSPAN31, PHLDB2, NFIB, COL12A1, TSTD1, DCHS2, ADAR, FAM3A, ZC3H15, TMEM219, PCBP2, SYTL1, UNC119, CENPF, RPS11, STXBP2, TMEM248, ADAMTS7, CMYA5, TMEM147, SEC22B, HEPH, ETFRF1, CHCHD7, LTBP3, TTLL5, PCIF1, SORBS3, DDIT3, CDC42, H2AZ1, TNFAIP2, EGLN2, NPDC1, TPBG, AFG3L2, IARS1, TMED4, LENG8, CRIP2, DICER1, TRIP11, PSPC1, ALDOA, TMEM218, NR1H2, TRIM8, NELFE, COX8A, MRPL22, ERLEC1, RAB1B, NDUFB1, CAMK2A, LAMA5, KANK1, SSR4, UBA7, RTN4, SNAP25, MT1F, CNN3, FBXO45, WDR45, RTL10, RDH14, MRPL13, EMP3, RND1, LYPLA2, PRRC1, AFF4, TNFAIP8, DZIP1L, CNIH1, EIF3G, BZW1, CTBP2, CTSH, HOXD1, CAMK1D, MORF4L2, SRGAP1, CSNK2B, LAMP1, TMEM106B, DDN, DDIAS, ATRAID, AQP3, THSD7A, C21orf91, DDX17, MRPS16, ARHGAP28, LRRC47, EXTL2, GINS2, MIA3, C1orf174, PDCD5, CCZ1B, ORAI3, PTPRN2, IL13RA1, SRP68, TMED7, NDUFB8, TAF15, COX7C, FRS2, EMD, KPNA6, BLVRB, NINJ1, RNPS1, CMPK1, MLEC, SRA1, BMPER, SLC36A4, UQCC2, AEBP2, TAF3, PGP, CRB2, TMBIM6, TMEM178A, PAIP1, COA6, CDH11, SNRPB, EXOC5, RPP38, BSDC1, NCAM1, U2SURP, AKTIP, TMEM183A, ATP5PO, HP1BP3, SPATS2, MKRN2, PYURF, CTDSPL, GINS4, SHC1, SCUBE3, STRBP, NCOA4, ERVK3-1, NUDCD1, RPP14, FAM174C, STARD7, P4HTM, PLCB1, CTDNEP1, TAPBP, MYO1C, CHMP2A, GALNT10, NDUFV3, AKT1S1, C8orf33, GFRA2, TNRC6C, SREBF1, MRPS15, SLC25A1, ASPM, TXNRD2, ENC1, RPTOR, SEC13, JAKMIP2, H1-1, GABARAP, COA8, UBL5, TADA3, CAPRIN2, STAG2, DAZAP2, ZYX, PHF20L1, SH3BGRL, ZNF84, CEP78, IGBP1, MALSU1, NDUFV2, H2AJ, NEXN, TRIM17, PARD6G, DDT, GPSM1, GALK1, YWHAZ, GOLGA7, GPHN, IFNGR2, C15orf40, KIRREL1, COA5, TAF6, NAA60, CTNNBIP1, RPS5, NDUFB9, PPP2R1A, NAP1L1, NOP10, RPS19, RALY, IDS, LRRTM1, TLN1, MED13L, CEBPZOS, GPCPD1, EIF5A, ZNF444, FAM234A, REPIN1, ZNF136, TAX1BP3, TBC1D9B, NEDD4, CTDSP2, BRIX1, CTNNAL1, TRAPPC6A, ACSM3, B4GALT7, CES2, TBC1D19, ST3GAL6, ATAD5, EPB41, CRAT, GTF2H5, KMT5C, FOLR1, LEPROT, SMUG1, GFRA3, SLC7A6OS, PLEKHA3, BAD, CHST12, CARD10, PURB, NFIA, SLC30A9, RHBDD2, CETN2, PDE4DIP, ISCU, PLTP, SERINC5, LAMC1, NECAB1, ZFAND1, SIRT3, SRP9, CRIPT, ZNG1E, CYSTM1, SEC61A1, MAP1LC3A, GSTA4, MYOZ1, GPANK1, TMEM64, SQLE, MAL2, ANK3, MRPL41, CAMK2N1, FDX1, NDUFB6, PEG3, ILF3, PTTG1, ETFB, EXOSC9, FAT3, LAMTOR2, CGNL1, CEP104, ISCA2, FLRT2, SMAD2, PHC3, USP8, DPF2, TRIOBP, MT1X, ZFAND6, SLC10A3, ARFIP2, TSPAN6, HYAL2, CHMP4A, NOL3, C15orf61, TTLL7, METTL21A, APC, RNF139, KPNA5, RASSF5, RPH3AL, ARHGEF3, APIP, UNC50, PLOD2, NRIP2, RCHY1, TIMM10, TBXAS1, MYADM, COX5B, BAZ1B, STK24, POLE4, NDUFS3, MRPS14, CXCR4, LHFPL6, ATP2C1, ST3GAL1, KLHDC9, KIF26B, EXOSC4, DAPL1, NKAIN4, ACTN1, CCT6A, SRRM2, LAMTOR3, PRMT6, ADCY6, KRT8, TCEA2, SLC5A3, RTL8A, SLC7A8, PDE6D, AHI1, PROS1, VCP, IRF2BPL, RBM7, KAZALD1, PUM2, NPM1, SLC4A7, S100A16, FTL, ZC3H13, SNX1, PRR13, TIMM8B, CNTFR, PIP4P2, THEM4, ACYP2, COX7A2, ITGA3, FAM114A2, PSMD8, SERF2, TPPP3, TMEM266, TSC22D3, CSNK1G1, AIF1, NCSTN, IFT56, LRRC40, FUBP3, TMX4, TAF2, PDLIM2, HNRNPH2, KIF2A, PTBP3, IGFBP4, MTX1, UBE2Z, CLIC1, MGAT4B, RHOC, NDUFC1, KCP, TP53I3, NPNT, VWA1, TSEN34, UROS, CBS, HEBP1, SALL1, CMTM4, TXNL4A, CMC1, CCDC148, SATB1, CAMTA1, EFR3A, CPVL, PSD3, R3HDM2, WDR83OS, MYO1E, MGRN1, PBX2, NEBL, GSE1, HPS1, SMIM8, ANKRD10, RNF181, GET3, RASSF8

Column: 13073_2019_615_MOESM8_ESM.xlsx-Cluster_0-ENSEMBL
Genes (1657): EXOSC9, MED4, WSB1, IFI6, DEAF1, GPX3, XTBD1, CHRAC1, C15orf40, SLC7A6OS, TRIP11, DDIAS, POLE4, SMIM30, MYCBP2, NTF4, NR1H2, NUPR1, CHP1, TUFM, ZNF524, CLU, WFIKKN1, VAMP5, TMEM179B, YWHAQ, AKIRIN1, THEM4, ZNF343, PDE6D, COPS7A, AKTIP, KLHL14, IMPDH2, GZF1, TSEN34, MYL3, SRSF3, RPS18, TNS2, SPINT2, SLC38A10, TIMM10, TIFA, IFRD2, SLC39A1, RNF5, HDGFL3, PARD3B, AP2B1, KAT2A, UBE2Q2, FBH1, TRAPPC2L, NDUFB7, COX14, ADD3, PIAS2, GSTT2B, RPP38, HSBP1, PARD6G, HYAL2, PLEKHA1, RASSF10, UBL5, MTDH, CAST, DSTN, SMIM12, NAA60, ZNF439, CTDNEP1, ZFAND6, ITIH5, TMEM167A, IKBIP, TMEM243, C11orf71, CHCHD1, GPSM3, RNF11, DHRS1, UBE2Z, ITGB1, DEK, TULP4, KLHDC9, RPS6, GOLGA4, TMEM37, R3HDM2, BLOC1S1, RPS4X, BCL7B, MTFR1L, NCOA4, SLC30A9, MALSU1, PDLIM2, HMGN3, BIN1, TMEM106B, POLR2E, H2AZ2, PDE4DIP, LAMA5, PEG3, CRYAB, RPL11, TPP1, FDX1, TMEM150A, SRI, FBXO17, ATP5IF1, PDE1A, DDA1, RPL8, RPL23, LYSET, MAZ, MGRN1, ANKRD10, GNPTAB, AK1, RHEB, CAPNS1, PYURF, ZFAND1, PLEKHA3, COA6, GLB1, DDIT3, CTNNAL1, VAMP2, ATRAID, ACTN1, NUCKS1, CDIPT, TMED9, PAXX, CHCHD5, SF3A2, PGP, PPP3CB, LRRC47, NDUFB6, ZNF558, PLXNB2, CCZ1, RHBDD2, FIGN, UBE2C, ATPAF1, DAB2, MAN1A2, CDC25B, BSG, ZFP36L2, MRS2, ANXA2, DNPH1, B3GAT3, STT3B, FTL, NFKBIL1, NDUFS8, BLVRB, ADRM1, SEC61B, SELENOM, NSA2, CHST12, TRAM1, CCDC86, EIF6, GPCPD1, RPS8, POLR2B, THOC2, TMEM18, RNASEH2B, TAPBP, ABHD17A, YPEL5, CFAP45, RPS14, HELLS, CTDSP1, PCDHB7, SSNA1, PPP4R3B, SDC2, SRGAP2B, CAMK1D, PDIA4, PIGBOS1, ARHGEF3, SEPHS2, PYCR2, ETS1, SSBP4, AGPAT4, SNAP29, UQCC2, H1-2, ENPEP, CDV3, PERP, LYRM9, PNMA1, TRIQK, SCG5, ZNRF3, GSE1, PDLIM5, MLEC, GTSE1, CCNA2, PHF20L1, WDR43, PTBP3, CLDN5, CHCHD7, RRAS2, FBN1, TCEAL7, GPR137, VEGFA, SLC25A26, SLC38A1, CD9, PKM, USF2, CISD2, SMPD1, C6orf62, MLLT6, LAMTOR1, PANK3, TSC22D3, RNH1, SLC8A1, INTS3, NDUFS6, ISCA2, YIPF3, CTSH, ATP6V0B, CLIP3, C15orf61, SHARPIN, AAMDC, TSPAN6, FUBP3, KHSRP, LMX1B, RAB5IF, COX17, TMEM38B, PTPRQ, SPTAN1, SMIM19, CKAP4, P3H2, PIGP, IL13RA1, PRUNE2, ITGA3, CAPN2, CD81, KIF15, BSDC1, PIP4P1, LSM10, ABT1, CBX3, NABP2, GET3, DMAC1, P4HTM, PFDN6, ADPGK, CDCA4, MRPL45, EYA1, HP1BP3, HSPA13, UBE3D, REX1BD, RUVBL1, ARHGAP29, SCAND1, PAWR, RMND5A, NHERF1, TLN1, RORA, ESYT1, KGD4, SIVA1, RCOR3, PNISR, CMTM4, AMFR, PPIL1, NFE2L2, PCIF1, CENPH, YIF1A, DUSP6, CRAT, ARL6IP4, ENO1, OBSL1, MYEF2, NRXN3, KIAA1958, MFSD11, CDK16, KNOP1, TRIM56, ACAP1, NDUFS7, VPS4A, B9D1, ILDR2, RTN4, CAPRIN2, MRPL55, CLOCK, NBPF14, SURF1, NMRK1, GADD45A, CENPL, VKORC1, RGL2, SHC1, SERF2, TBXAS1, FAAP20, ZBTB7C, FKBP2, TRAM2, VWA1, CTTNBP2, RPL36AL, ZDHHC12, NEK7, G3BP1, PCBD1, RETREG1, BEX1, RASSF5, CREBBP, PALLD, SF3B6, PWP2, BOD1L1, COL13A1, SLC5A3, LSM2, DACH1, SLC48A1, PTPRN2, COQ10B, SUCO, BNIP3, TINF2, ACTG1, PRMT6, CISH, RPL5, KCP, SUMF1, MID1IP1, RPL6, EMD, ASS1, CCDC106, SLC2A3, SALL1, GDE1, DEMA1, CCNDBP1, NIPBL, SMAD9, DAZAP2, ANXA1, FBXW5, LZTS2, IRF2BPL, SLC9D1, PIK3C3, NTNG1, ASPM, TCEA2, CNPY2, TRAPPC6A, AOPEP, GPSM1, ADAR, PKD1, TJP1, U2SURP, CNTN4, ZNF83, RETREG2, COPG1, TRIB2, ZNF703, GADD45GIP1, FOXC2, LRRFIP1, PTPRM, CCDC85C, TCEAL3, CRIPT, SVIP, PGLS, YY1, EID2B, SIRAL2, PSMA2, CADM1, DDAH2, ZNF611, KLRB1, TMBIM6, SSR4, UFSP2, BGN, RPS19, TIMM13, CCDC50, TRMT112, MORF4L1, ABHD14B, NUSAP1, ANKLE2, LPAR2, WDR83OS, FRMD3, TXN2, ARF6, DPP8, PAIP1, ALDOA, CHMP4B, ETV5, CUTA, MKI67, TSPO, SQLE, SLC67A1, RAB28, ADIPOR1, UQCC6, NSL1, SUMF2, SYNPO, DYNC2H1, ISCU, NDUFB4, ETFB, NECAB1, RTCB, HEBP1, SEMA3B, S100A16, BNIP2, CA10, TMEM134, CAPZA2, LTBP3, LHFPL6, TRAF4, AP3S1, IGFBP4, CDK9, RPUSD3, LAMC1, ANGPT2, MRPS33, RHOC, HNRNPR, HNRNPD, MDH2, APIP, THSD7A, SLC25A1, ANKRD12, MRPL51, TCEAL2, GSPT1, PTPRA, GNS, HNRNPL, PHC3, SATB1, HOXB6, TBCA, MMP14, CENPF, CREBRF, PSMA5, NRIP2, SH2D4A, HSPA12A, IFI16, JAKMIP2, TBC1D9B, SAMD11, DCBLD2, VRK1, RALY, NTAN1, PHYHIP, SPOCK2, SLC36A4, MTA3, STK16, PTTG1, TMED3, VCAN, PDE5A, COL6A2, FTH1, DYNLT3, TRIP6, HCFC1R1, STAT6, ITGB1BP1, DOC2B, LGALS1, FIS1, ANP32E, VSIG8, TMEM266, DNAJC3, UBXN1, HEPH, ERV3-1, TRIM17, ZNF669, MRPL36, NCSTN, SMCHD1, PTMA, IGFBP2, TUBB2B, LDOC1, ZNHIT6, MYL5, MCTS1, WWC2, SNX27, ARHGEF12, MRPS14, MRPS6, SERPINB9, ZBTB38, ARHGAP5, WASHC1, CXCR4, UBE2I, MAT2A, STON2, VTI1B, ST6GALNAC2, PRDX5, SS18L2, TTLL7, PIH1D2, OAZ1, PDCD5, DNAJC1, DDX17, TMX4, SEC22B, RRM2, ANK3, ATXN2, LCMT2, MORN2, CDC14A, C21orf91, SEPTIN1, SEC13, CCM2, CSNK2B, PSMD9, ZNF41, LDHB, ZNF77, USP47, ZYX, SESN2, HNRNPUL2, MGAT5, ST3GAL6, MEX3A, KRT19, SEC11C, KIAA1586, FGFR4, GDF11, MPC2, CNBD2, MIDN, EID1, FARP1, NDUFB2, ATP5PO, TUSC1, ILKAP, PRDX6, RPL7A, H2AJ, KIF2A, COL4A2, TWF1, TUBB2A, TEX264, GPX1, SIRT3, LAMTOR2, SMUG1, OSTM1, GAR1, AP2S1, MYO1C, EXOSC4, SYNCRIP, TSEN15, RNF126, CHMP4A, S100A13, SRP72, DPF2, PTPN2, BMPER, NCAM1, RAMAC, AMOTL1, WRN, MIF4GD, ADAMTS7, MESD, SLC35A4, DBF4, MAGI3, PITHD1, SDHC, AP2A1, FAM133B, MXD4, NARS1, CRACR2B, RPL26L1, TNFAIP8, DGUOK, MRPS16, DNPEP, TMEM64, AMOT, PLEKHB2, PDLIM7, MED13L, TBC1D19, CRB2, EIF3G, DAP, HADHB, COX8A, LIMS1, ZRANB1, SLTM, SLC25A6, COL4A5, C18orf32, DCTD, PLA2R1, PTH1R, BEX4, PSD3, APC, TMEM245, ABRACL, BZW1, LEFTY1, ACTR1B, NEDD4, IGF2, STRBP, GNB2, DOK5, SPATC1L, HPS1, SNRPB, AEBP2, CHAF1B, RPSA, NPDC1, PPP2CB, HOXC10, CYB5D2, MYO1E, DOK1, ZNG1E, IARS1, LYPLA2, LAGE3, MRPS15, S100A6, EMC2, H2AC25, ARID3A, SLC20A2, HTRA1, COA8, TM2D1, PEX10, DBNL, CITED1, TBL1XR1, RAB18, MGAT4B, GABPB1, POLR2F, TOMM22, P3H3, CMTM6, ANXA6, MAP2K4, NFIA, CES2, TUSC2, NUMA1, COX7B, ARL5A, SLBP, ATP2C1, MUL1, ZNRD2, STK24, WNK1, SPATA7, RPS19BP1, UBE2D2, GINS4, SRA1, LAMA4, SMAD6, PLPP3, TOM1L2, ETV1, THOC7, STK25, NRIP1, ITM2B, STARD7, PCDH7, FEZ2, ADO, RPS16, PLEC, NOP10, COX5B, WDR6, EVA1B, SFXN2, FXYD6, SLC33A2, FRS2, NSMCE4A, ACYP2, FKBP4, HINT1, PRKDC, CENPU, ORAI3, RCC1, MMP24OS, GABARAP, EI24, CCT6A, HNRNPC, TTC32, COA3, PSME2, RND3, MMP23B, SREBF1, EIF3A, EXTL2, COXFA4, MAD2L1, GOLGB1, RPL13, NAE1, C8orf33, MYH9, THRAP3, AHDC1, AFG3L2, BAZ1B, FBXO45, UBE2T, NDUFB8, MTR, MIEN1, CGNL1, KTN1, HDAC3, TMBIM4, TMEM178A, TMEM147, NDUFA7, PPP1R15B, EPB41, MAPKAPK5, RPS27A, LBHD1, DAPL1, MAP1LC3A, SRSF8, CCNB1, IMPACT, EPCAM, CRIP2, PABPN1, AQP3, ATP6V1C1, GCC2, MOXD1, CTDSPL, PSMD8, SRSF4, DCXR, SLC6A6, KIAA1143, CCDC124, ID1, FAM174C, PSENEN, C1QA, MTX1, PAQR7, HSF1, ATP5F1A, SEC63, SSR2, SETX, UBA7, MRPL34, BRI3, RSPH3, LETM1, IGBP1, NPHS1, AKT1S1, PDHX, TUBB, GPANK1, ZHX1, WDR26, ACSM3, SRCAP, PPM1A, TTLL5, CNTLN, IFNGR2, HINT2, NPR1, DENND4B, ACTN4, FOXN2, BNC2, AQP7, DDR1, MED15, CHD7, ARHGEF40, AHI1, PLCB1, EEF1B2, REPIN1, TUBA1B, PURB, TRIM54, RANBP3, ITPA, SSRP1, RPS12, DHFR2, SYTL4, PLCG2, SKA1, PRMT5, CTSA, PCBP2, BOLA1, MIB1, ST3GAL1, DYNLT2B, RAB21, TST, ZC3H13, LAMTOR4, HNRNPLL, RACK1, RNF10, TMEM70, PLXND1, CLK3, TPPP3, LRP10, TSPAN8, TMEM218, TSPAN5, RPS20, COA5, NACA, FKBP1A, TPX2, COPS9, RNF139, IMP3, WDR11, C1D, DCTN5, ECH1, DZIP1L, MAGI2, BAG1, XRCC6, PKIB, XRCC5, NINJ1, NRBP2, FAM168B, PIN1, BAG6, TMCO1, XKR4, ZNF277, MLF2, SLC35H1, CAMTA1, U2AF1L4, ENC1, SHKBP1, SYTL1, TATDN3, NECAP2, POLR2I, MT1F, SRGAP1, PTOV1, CLIC1, MTX2, PSPC1, C19orf25, C19orf53, POP7, CDH2, NECTIN1, PTPN18, NKAIN4, CLTA, DICER1, PUDP, SOX12, TP53I3, SMAD2, SDC4, NEBL, GRINA, AMT, SF3A1, IDS, KNTC1, PPP1R9A, UNC119, RBPMS, PEMT, ST6GALNAC3, DCAF8, ORMDL1, PTRH1, SERBP1, TAGLN2, CD37, ANKRD40, ZDHHC4, YDJC, NIPSNAP1, SH3BP5, IFNAR1, UBE2L3, MRGPRF, WIPI2, PHPT1, UNC50, BMP4, RAB3IL1, MPC1, NUDCD1, HAPSTR1, LTBP1, WDR45, TRIM28, ATP6V0D1, SNAPC5, MORF4L2, CAPN7, HADHA, TRIR, GPX7, ERI3, TPGS1, PDXDC1, RBM7, PBX2, CNN3, PIP4P2, YBX3, UBL7, NOL3, RAB1B, DDT, DDN, FAT3, CARD10, CDC50A, MARCHF6, RNF26, HEY1, TMEM183A, CA11, SDR39U1, ARPC1B, CBX1, USP8, AGTRAP, HIPK2, NOTCH1, EFNB1, FAM177A1, SLC4A7, SMOC2, NDRG2, UBAP2, REEP5, CD99, KPNA5, UROS, TMEM208, TAF3, RBMS1, TTC33, HDLBP, RAB5B, CCDC148, ALKBH5, CCN2, EYA4, DNAJC19, SOCS2, EMC8, HAX1, CPD, GFRA3, KLHL42, ZNF467, KCTD1, MRPS7, SHC4, CNOT7, TPBG, SIL1, PPP1R18, GET1, RIPOR1, NDUFA2, SRP9, MTRES1, FAM114A2, ATXN1, CAVIN1, GRSF1, WT1, OSER1, XRCC4, DPM3, ELMOD3, NIT1, NDUFV2, ARL2BP, MYL9, CNTFR, PRR13, SHISA2, BAD, TMEM129, ARHGAP28, EFR3A, ARMC10, TET3, SCYL1, STMN1, M6PR, GLS, SRRM2, RINT1, TXNL4A, ZNF136, RABEPK, AIP, GFRA2, MYADM, MYL6, MICOS13, AHR, MGST1, HNRNPH3, SBSPON, CEP78, KRCC1, PPCS, PEDS1, RDH14, CTBP2, C1QTNF7, HOXA6, PRRC2A, PTGES2, COL12A1, PPP1CB, TAF15, CD2AP, CST3, NLK, DNMBP, MPST, TADA3, CDH7, WFDC2, PXMP2, TMEM222, CYSTM1, SIGMAR1, NDUFS3, MDK, CIB1, MT1E, CCZ1B, TRIOBP, HNRNPH1, ANAPC16, PAN3, KLHDC2, CPXM1, RPL10, METTL26, ATN1, ACOT8, CSNK1G1, TAF6, ADNP, TMED4, ATP1A1, SOX4, DPYSL4, PLAG1, AFF4, SMTNL2, BTF3L4, METTL8, LENG8, NT5C3B, ATAD5, SMIM8, B4GALT7, NDUFS5, KCNH2, EIF3L, FSCN1, KDM3B, NME3, PHLDB1, EPHX1, EIF5A, UBE2R2, TMEM256, MYOZ1, SIPA1L1, NHERF2, UBXN2A, NEXN, ABCA1, TCEAL8, FYN, TERF2IP, LRRTM1, FKBP8, DCTN1, TWF2, CIRBP, RPS11, SNAP25, GPR162, HIKESHI, GALK1, NDUFB9, ARF3, SERINC5, SCUBE3, CETN2, NDUFAF3, FAM50A, AIF1L, NPC2, FRAS1, HRC, CITED2, CMC1, LAMB1, PLOD2, ZNF444, HNRNPM, RCHY1, LEPROT, CAMK2A, LRFN4, CCT3, SRP68, STAG2, MRPL33, ZFX, EDNRB, TNFRSF1A, TMEM14A, PUM2, SKIL, TXNDC12, CDH11, RNF181, DUSP9, RTL10, HIBADH, BCL7C, GPHN, PCBP1, CREB3, OSTF1, ETFRF1, AKT2, ST6GAL1, METTL21A, TRPT1, KPNA6, RND1, LARP1, GAS1, MAN1A1, ILF3, IFT56, ERF, SEC61A1, KHDC4, SCARB2, FH, INO80E, HEBP2, MAPK3, SLC35A1, COL1A1, DENND10, FAT1, RPA3, PIBF1, CBS, FUNDC2, BRIX1, ELAVL4, PARL, HTR2B, NUTF2, RTL8A, ERVK3-1, BLOC1S4, RNPS1, MAPK1, DGCR6L, ORC6, LANCL1, GNPTG, RPS13, GYPC, SH3BGRL, DPPA4, TMEM141, LITAF, RRAS, RPS23, POLR3GL, F2R, TRIM13, EBAG9, GALNT10, LTBP4, TMED7, MRPL48, NDUFB1, NDUFB11, ACTA2, EFS, ADCY6, PGM2L1, TNFAIP2, ATP6V1E1, SYNGR2, NPM1, NAP1L1, POLR2H, MZT2A, ZFAND3, GINS2, MAPRE1, HAS2, NTM, SLC7A8, CYTH2, RNF180, MRPS31, WDR54, CTBP1, ACTB, IMPDH1, ZNF84, SELENOP, PARP3, SNX1, GOLIM4, TMEM50A, FRMD1, TMUB1, TERF2, ITGA8, EIF3K, NDUFB5, TGFBR3, WDR3, TIAL1, MAL2, PTPRO, DCHS2, GSTK1, CUEDC2, TRAPPC3, CNIH1, RNF135, SRSF10, RPTOR, KANK1, SPARCL1, RALBP1, GAS6, TMEM60, AGPAT2, PSME3IP1, LGALS8, PPP4R2, TMSB15A, MFGE8, SERTAD3, RAB3B, GSTA4, ATOX1, FLRT2, ALG13, MCUB, FKBP9, TCF19, NFIB, POLDIP2, CCR10, SNRNP27, H2AZ1, MTERF4, VCP, NIPSNAP2, TYRO3, DMAC2, CMPK1, TM9SF3, STMN3, CPEB4, SPATS2, KMT5C, CLSPN, CEBPZ, EGLN2, SLC25A39, RPL7L1, NPNT, IGF2BP2, BCAM, MSI2, LAMTOR3, TMEM14B, ANAPC11, NDUFS2, GOLGA7, ZFTRAF1, COX7A2, ANTKMT, BLOC1S2, SRGAP2, HSD17B8, GPS1, CWC15, OXCT1, ATP6V1F, RNF145, RAB11B, NCBP2AS2, SNCA, RBM23, BMERB1, JTB, TXNRD2, MED19, GNAI2, CMYA5, IGF2BP3, MICOS10, PLTP, CHMP2A, RASSF8, APOO, UFC1, RFC1, NAB1, KRT8, ATP6V1G1, TMEM219, ZDHHC6, TMEM132A, CCDC30, PLD2, TSR3, VAPA, CALCOCO1, KIF20B, LBH, TXNDC17, MIB2, TSC22D4, RSF1, PURA, MRPS18C, TRIM8, FSIP2, JAK1, MRPL41, KIRREL1, EXOC5, TMEM9B, CXXC5, PARK7, CPSF6, FOLR1, DST, TAX1BP3, GGT7, CEBPZOS, ELF2, FANCL, RWDD2A, RPS5, MRPL13, ETHE1, S100A4, AP1S1, C1orf122, FGF1, FAM3C, CENPX, LRRC40, TSPAN14, NBAS, SORBS3, PAK1, YIPF2, MTLN, CAMK2N1, PROS1, SPATS2L, NR2F1, TMEM33, CTNNBIP1, TEX15, FBXO7, TNRC6C, AUP1, ALKBH8, UQCC3, APLP1, C1orf35, CARS1, EMC6, PFDN5, SMIM1, PAIP2, CCDC85B, LAMP1, AFF3, HOXD1, CTTN, UBE2H, FOXD1, TMEM203, RNF115, VAMP8, PDCD2, GNG5, HNRNPA3, PHLDB2, CX3CL1, ST6GALNAC6, HNRNPH2, PDGFC, MKRN2, PALS1, ATRX, CORO2B, CRABP2, CEP104, CCND2, NLRP1, AXL, NDUFB10, VEZF1, SRGAP2C, TAF2, SCAMP4, SQSTM1, MME, UBL3, MPLKIP, ALG5, MRPL22, NDUFV3, THAP8, RPH3AL, TSPAN31, PPA1, KDELR2, SNAPC2, WTAP, NAA38, RBCK1, NELFE, NFE2L1, CYB5R4, TDP1, WBP2, GPX4, FAM234A, NRSN2, MT1X, SEM1, TSTD1, POLR2K, GPC2, TRUB2, GTF2H5, DYNC1H1, LYAR, TMEM248, CDC42, SEPTIN10, ERLEC1, TMPO, VIM, EMP3, CCDC12, SERPINI1, TUBA1A, YWHAZ, HSBP1L1, PRRC1, NSUN5, CTDSP2, LYPD1, RPP14, GLUD1, TIMM8B, PLK4, MCC, RPLP2, ASAH1, CDC42EP1, ZC3H15, KIF26B, LBR, PGD, TMEM100, SERPING1, ATXN3, RAB5C, DNAJC15, KAZALD1, C1orf174, FAM3A, IGSF3, NDUFC1, CDCA5, CXADR, NBEAL1, CCNC, NDUFB3, NAPA, RRBP1, NAPEPLD, TBC1D17, LAPTM4B, CHTF8, ARFIP2, SDCBP, HAGH, H1-1, SLC15A1, CLSTN1, COX7C, TMEM150C, BAX, STXBP2, CBX6, GGH, AAMP, GRHPR, THTPA, RASSF7, SLC10A3, SPPL2A, CPVL, PPP2R1A, A1BG, SVBP, MIA3, AIF1
